Paper: PMC11696810
Source: Rummagene, which extracts columns of genes from supplementary tables. Genes are given as human symbols even where the study used another organism, and not in the table's order.

Column: 41467_2024_55729_MOESM1_ESM.pdf-13-S16
Genes (6): RPS17, RPS18, RPS19, RPS20, RPS21, RPS23
